Paper: PMC10786948 (part 3 of 4)
Gene lists read by software from the paper's tables and supplementary files (Rummagene). Names were converted to human gene symbols, whatever the organism studied; row order is not kept.

Column: 41467_2023_40408_MOESM4_ESM.xlsx-9-Unnamed_24
Caption: RNA sequencing of HEI-193 cells ± radiotherapy (n = 3 independent cultures) (Supplementary Data **6**)  Supplementary Data 1-11
Genes (2486): AAAS, AACS, AAGAB, AARS2, AARSD1, ABCA1, ABCB10, ABCB6, ABCC1, ABCC10, ABCC3, ABCD4, ABHD18, ABHD5, ABHD6, ABL2, ACAD11, ACADSB, ACAP1, ACAP3, ACO2, ACP2, ACP6, ACSL1, ACTA2, ACTMAP, ACTR5, ACVR2A, ACY1, ACYP2, ADAM12, ADAMTS6, ADAR, ADAT1, ADCK2, ADCK5, ADCY6, ADCY7, ADCY9, ADD1, ADORA2B, ADRA1B, AEBP2, AEN, AFDN, AFG2A, AGA, AGBL5, AGFG2, AGK, AGL, AGO1, AGO4, AHCTF1, AHCYL2, AIFM2, AIRIM, AJM1, AJUBA, AK1, AK5, AKAP10, AKAP13, AKAP17A, AKTIP, ALAS1, ALDH18A1, ALDH1B1, ALDH1L2, ALDH2, ALDH4A1, ALDH6A1, ALDH9A1, ALG11, ALG2, ALKBH3, ALKBH6, ALKBH8, ALS2CL, AMACR, AMH, AMMECR1, AMOT, AMOTL1, AMOTL2, ANAPC2, ANAPC4, ANAPC5, ANKHD1, ANKLE1, ANKRD13A, ANKRD13C, ANKRD33B, ANKRD36, ANKRD36C, ANKRD40, ANKRD42, ANKRD44, ANKRD50, ANKRD52, ANKRD9, ANKS1A, ANKS3, ANKZF1, ANLN, ANXA4, AOX1, AP1AR, AP1G1, AP2A1, AP2B1, AP3M2, AP5S1, APBB3, APEX1, APIP, APLP1, APOBEC3B, APOBEC3G, APOM, APOOL, AR, ARAP2, ARB2A, ARC, ARF5, ARFGAP1, ARG2, ARHGAP1, ARHGAP19, ARHGAP23, ARHGAP26, ARHGAP32, ARHGAP42, ARHGEF1, ARHGEF10, ARHGEF10L, ARHGEF18, ARHGEF2, ARHGEF9, ARID3A, ARL10, ARL14EP, ARL3, ARLN, ARMC5, ARMCX1, ARMCX4, ARNT, ARRB2, ARRDC3, ARSB, ARV1, ASAH2B, ASB3, ASNSD1, ASPM, ASPSCR1, ASXL2, ATAD3B, ATF5, ATF7IP2, ATG2A, ATG4C, ATG9A, ATL1, ATL2, ATMIN, ATN1, ATOSA, ATP13A1, ATP13A2, ATP2B4, ATP6V0A1, ATP6V0A2, ATP9B, ATPAF2, ATRIP, ATXN3, ATXN7, AUH, AUNIP, AUP1, AURKA, AVL9, AXL, B3GALNT1, B3GALNT2, B3GALT6, B3GNT9, B4GALT3, B4GALT6, B9D2, BAD, BAG1, BAG5, BAHD1, BATF3, BBOF1, BBS1, BBS10, BBS4, BBS7, BCAM, BCAS3, BCAS4, BCDIN3D, BCHE, BCKDHA, BCL10, BCL2L11, BCL2L13, BCL2L2, BCOR, BEX4, BFSP1, BGLAP, BHLHE40, BICD1, BICRA, BIN3, BIRC2, BIRC3, BLM, BLMH, BLOC1S4, BLOC1S6, BLTP1, BLVRB, BLZF1, BMAL1, BMAL2, BMERB1, BMP4, BMPR1B, BNC1, BNC2, BOC, BORCS6, BORCS7, BPHL, BRAP, BRD1, BRD3OS, BRD8, BRF1, BRME1, BRPF1, BTBD19, BTBD6, BTG1, BTN3A3, BUB1B, C10orf143, C11orf71, C15orf61, C17orf75, C18orf21, C18orf32, C19orf44, C19orf47, C1QTNF1, C1R, C1RL, C1S, C1orf198, C1orf56, C21orf91, C22orf39, C2CD2, C2orf42, C2orf76, C3orf38, C4orf33, C4orf46, C5orf22, C5orf34, C6orf136, C6orf47, C8orf88, CA11, CA13, CAB39L, CABLES1, CABLES2, CAMK1D, CAMK2G, CAMK2N2, CAMKK2, CAPN10, CAPN7, CARD10, CARD6, CARHSP1, CARM1, CARNMT1, CARS2, CASD1, CASK, CASKIN2, CASP1, CASP7, CASP8AP2, CASTOR2, CAT, CAV2, CAVIN2, CBR1, CBR4, CBX2, CBX4, CBX7, CBX8, CCAR2, CCBE1, CCDC106, CCDC112, CCDC117, CCDC122, CCDC136, CCDC144A, CCDC149, CCDC159, CCDC174, CCDC22, CCDC28A, CCDC34, CCDC6, CCDC71, CCDC85C, CCDC9, CCDC93, CCDC9B, CCHCR1, CCL2, CCL26, CCN3, CCNB1, CCND1, CCNE2, CCNG2, CCNJ, CCNL2, CCPG1, CD163L1, CD40, CD55, CD83, CDADC1, CDAN1, CDC16, CDC25A, CDC25B, CDC42BPB, CDC42EP3, CDC7, CDCA2, CDCA8, CDH13, CDH4, CDIN1, CDK11B, CDK14, CDK20, CDK3, CDK8, CDK9, CDKL5, CDKN1A, CDKN1C, CDKN2B, CDKN2C, CDKN2D, CDPF1, CDR2, CEBPD, CEBPG, CELF2, CELSR3, CENATAC, CENPA, CENPE, CENPL, CENPP, CENPV, CEP112, CEP120, CEP152, CEP162, CEP250, CEP44, CERCAM, CERK, CERS4, CERS6, CERT1, CFAP119, CFAP20DC, CFAP251, CFAP263, CFAP300, CFAP410, CFDP1, CFH, CFL2, CGREF1, CHD3, CHD9, CHFR, CHIC1, CHKB, CHMP1B, CHRAC1, CHRNB1, CHST10, CHST14, CHST2, CIC, CIP2A, CIT, CITED4, CKAP2L, CKS2, CLCF1, CLCN7, CLEC16A, CLIC2, CLK2, CLP1, CLPTM1L, CLSPN, CLSTN3, CLU, CMAS, CMBL, CMC4, CMTM4, CMTM8, CNEP1R1, CNIH2, CNIH3, CNKSR3, CNNM2, CNNM4, CNOT10, CNOT6, CNOT8, CNPPD1, CNPY4, CNTROB, COG6, COL12A1, COL13A1, COL16A1, COL1A2, COL27A1, COL6A2, COL8A2, COMMD1, COMMD10, COMMD8, COMTD1, COP1, COPS3, COPS4, COPS7A, COPS7B, COQ10B, COX10, COX15, COX19, CPA4, CPAP, CPEB1, CPEB2, CPLANE1, CPNE2, CRAMP1, CREB3L4, CREB5, CROCC, CRTC2, CRY1, CRYZL1, CSNK1E, CSNK1G3, CSPP1, CSRNP2, CSTF2, CSTF2T, CSTPP1, CTBP1, CTDP1, CTDSPL, CTF1, CTPS2, CTSA, CTSH, CTSO, CTXN1, CUL9, CWC27, CWF19L2, CXCL1, CXCL8, CXXC1, CYB5D2, CYFIP1, CYLD, CYP1B1, CYP4V2, CYP51A1, CYSTM1, CYTH2, DALRD3, DAPK1, DBF4B, DBR1, DBT, DCAF11, DCAF12, DCAF15, DCAF7, DCAKD, DCLRE1A, DCLRE1C, DCTN1, DCTN4, DDB1, DDI2, DDIAS, DDIT4, DDR2, DDX17, DDX19B, DDX23, DDX28, DDX31, DDX50, DDX59, DDX60L, DECR2, DEDD, DEDD2, DENND11, DENND2A, DENND2B, DENND4B, DEPDC1B, DEPDC5, DEPP1, DERA, DERL3, DESI2, DFFB, DGAT2, DGKA, DGLUCY, DHRS1, DHRS3, DHRS7, DHTKD1, DHX57, DIAPH2, DIPK1A, DIXDC1, DMAC2L, DMC1, DMXL2, DNAAF2, DNAH14, DNAJB2, DNAJB5, DNAJB9, DNAJC10, DNAJC13, DNAJC16, DNAJC30, DNAL1, DNAL4, DNASE1, DNHD1, DNMT3A, DOCK11, DOCK5, DOHH, DOP1A, DOP1B, DOT1L, DPH2, DPY19L2, DPYSL2, DPYSL3, DR1, DRAM2, DSN1, DSP, DSTYK, DTNBP1, DTX2, DTX3L, DUSP5, DUSP7, DVL2, DXO, DYM, DYNC2H1, DYNC2LI1, DYNLT2, DYRK1A, DYRK2, DYRK4, DYSF, DZIP1L, DZIP3, E2F2, E2F5, E2F8, EARS2, EBAG9, ECH1, ECHDC2, ECT2, EDEM2, EEF1AKMT3, EFCAB14, EGFR, EGLN2, EHD1, EIF2B3, EIF2B4, EIF2D, EIF3C, EIF5A2, EIPR1, ELF2, ELK3, ELL2, ELMO2, ELMOD3, ELOVL4, ELP2, ELP6, EMC1, EML1, EML3, ENC1, ENKD1, ENO3, ENPP1, ENTPD4, ENTR1, EOLA1, EOLA2, EPAS1, EPDR1, EPS8L1, EPS8L2, ERAP1, ERBB2, ERCC2, ERCC3, ERCC6, ERCC6L, ERCC8, ERLIN1, ERN1, ERRFI1, ESCO2, ESF1, ETS2, ETV3, ETV6, EVA1A, EVA1C, EXD2, EXOC1, EXOC4, EXOC6, EXOC8, EXT1, EXT2, EYA3, EZR, F2RL1, FAAP100, FAAP24, FADS1, FAHD2B, FAIM2, FAM110A, FAM111B, FAM114A2, FAM120A, FAM120C, FAM131A, FAM135A, FAM13B, FAM149B1, FAM174A, FAM177A1, FAM185A, FAM217B, FAM229A, FAM229B, FAM43B, FAM53C, FAM89A, FANCA, FANCB, FANCE, FANCL, FANCM, FARP1, FARS2, FAS, FASTKD1, FASTKD5, FAT4, FAXC, FBLIM1, FBLN2, FBLN7, FBXL12, FBXL17, FBXL3, FBXL4, FBXL6, FBXL7, FBXL8, FBXO11, FBXO2, FBXO22, FBXO27, FBXO28, FBXO3, FBXO31, FBXO42, FBXO43, FBXO46, FBXW8, FBXW9, FCHSD1, FCHSD2, FCMR, FEM1A, FGD1, FGF5, FIBCD1, FICD, FILIP1L, FITM2, FIZ1, FKBP10, FKBP11, FKBP2, FKRP, FLRT2, FLYWCH1, FLYWCH2, FMN2, FN3KRP, FNBP1L, FNDC10, FNDC3B, FOCAD, FOSL1, FOSL2, FOXC1, FOXK1, FOXM1, FOXO3, FOXP1, FOXRED1, FOXRED2, FRAT2, FRMD5, FSBP, FSD1, FSD1L, FSTL3, FUOM, FUZ, FYCO1, FYN, FZD2, FZD5, G2E3, G6PC3, GAA, GAB1, GABPA, GAD1, GADD45A, GAK, GAL, GALC, GALK2, GALNS, GALNT4, GANC, GAS2L3, GBE1, GCC1, GCFC2, GCHFR, GCLC, GDF11, GEMIN7, GEMIN8, GEN1, GFOD1, GFRA1, GGA2, GGA3, GHDC, GID4, GID8, GIGYF1, GINS1, GIT1, GLI2, GLI3, GLMN, GLT8D2, GMEB1, GMEB2, GMPPB, GMPR, GNB1L, GNB5, GNPDA1, GOLGA5, GOLIM4, GOLPH3L, GOLT1B, GON7, GORAB, GOSR1, GOT1, GPAM, GPANK1, GPAT3, GPAT4, GPATCH11, GPATCH8, GPC1, GPC6, GPCPD1, GPD1L, GPR135, GPR161, GPR39, GPRASP2, GPRC5B, GPSM1, GRAMD2B, GRB10, GREB1L, GREM1, GRK4, GSDMD, GSK3A, GSKIP, GSTK1, GSTM4, GSTZ1, GTF2B, GTF2H2, GTF2IRD2B, GTF3C3, GTF3C5, GTPBP1, GTPBP10, GTPBP8, GTSE1, GUCD1, GUCY1A2, GUF1, GVQW3, GZF1, H1-0, H1-1, H1-2, H2AC20, H2AC25, H2AC6, H3C4, H6PD, HACE1, HAGHL, HARS2, HAUS4, HAUS6, HCFC2, HDAC11, HDAC4, HDAC5, HDGFL3, HDHD2, HEATR1, HEATR6, HEBP1, HECA, HECW2, HEG1, HELB, HELQ, HEMK1, HEMK2, HERC3, HERC6, HERPUD2, HEXD, HFE, HGS, HGSNAT, HIF1A, HIP1R, HIPK1, HIPK3, HIVEP1, HIVEP3, HJURP, HK2, HLA-DMA, HMG20A, HMGCL, HMGCR, HNRNPA1L2, HOMER1, HOXB7, HPF1, HPS5, HPS6, HPSE, HRH1, HS6ST1, HS6ST2, HSD11B1L, HSD17B7, HSF2BP, HSF4, HSPA1B, HSPA4L, HSPBAP1, HTATSF1, HTR7, IARS2, ICAM5, ID3, IDH1, IDI1, IER5L, IFFO1, IFI35, IFI6, IFIH1, IFIT1, IFIT3, IFIT5, IFT140, IFT172, IFT22, IFT43, IFT88, IGF1R, IGF2BP1, IGFBP3, IGFBP7, IGFLR1, IGSF8, IKBKE, IKBKG, IL11, IL17RA, IL1RAP, IL4R, IL7R, IMPA2, INAFM2, INCENP, ING1, INO80B, INPP4B, INPP5A, INPP5F, INPP5K, INPPL1, INTS12, INTS2, INTS4, INTS5, INTS7, INTU, INVS, IPO13, IQCB1, IQGAP3, IRAK2, IRF2, IRF2BP2, IRF7, IRF9, IRGQ, IRS1, ITFG2, ITGA10, ITGA7, ITGB2, ITM2C, ITPK1, ITPKA, ITPRIP, JADE1, JAM2, JAM3, JMY, JRKL, KANK2, KANSL1L, KAT2A, KAT5, KAT6A, KAT8, KATNAL2, KATNB1, KATNIP, KBTBD4, KCNK15, KCNQ5, KCTD10, KCTD12, KCTD13, KCTD2, KCTD5, KCTD6, KCTD9, KDM3A, KDM4C, KHDC4, KIAA1549, KIAA1958, KICS2, KIF15, KIF16B, KIF18A, KIF18B, KIF23, KIF2C, KIFC1, KIFC2, KIN, KLC4, KLF11, KLF12, KLF13, KLF5, KLF6, KLHDC4, KLHL18, KLHL2, KLHL21, KLHL28, KLHL29, KLHL4, KLHL5, KLHL8, KLHL9, KMT5A, KMT5C, KNL1, KPNA3, KRABD5, KRT18, KTI12, KYAT1, L2HGDH, L3HYPDH, LAMA3, LAMB2, LAMB3, LANCL1, LARS2, LBH, LCAT, LCLAT1, LCMT2, LDAF1, LDAH, LDLRAD3, LEAP2, LENG1, LETM1, LGALS3BP, LGALSL, LGR4, LHFPL2, LHX2, LIAS, LIG3, LIMD2, LIME1, LIMK2, LIN37, LIN9, LITAF, LMAN2L, LMO7, LONP2, LPAR3, LPCAT4, LRBA, LRP6, LRP8, LRRC14, LRRC2, LRRC20, LRRC23, LRRC34, LRRC40, LRRC58, LRRC61, LRRC75A, LRRC8B, LRRC8C, LRRC8D, LRRCC1, LRRFIP2, LRRIQ3, LRSAM1, LRWD1, LSM11, LTO1, LTV1, LY6G5B, LYSET, LZTFL1, MACIR, MAD2L1BP, MADD, MAGEH1, MAGIX, MAGOHB, MAN1A1, MAN2A2, MAN2B2, MANSC1, MAP1A, MAP1LC3A, MAP2, MAP2K4, MAP3K14, MAP3K5, MAP3K7CL, MAP4K2, MAP9, MAPK7, MAPK8IP3, MAPKAPK2, MAPKAPK3, MAPKAPK5, MAPRE3, MARCHF1, MARCHF2, MARCHF3, MARCHF4, MARCHF7, MARK3, MARK4, MARS2, MAST2, MAST3, MAT2B, MATCAP1, MATN4, MBNL3, MBOAT1, MBOAT2, MBTPS2, MC1R, MCAT, MCM9, MCOLN2, MCPH1, MCTP1, MCU, MDK, MED12, MED15, MED17, MED18, MED20, MED24, MED25, MED29, MEGF9, MEIS3, MELTF, MESP1, METTL22, METTL25B, METTL2A, METTL3, METTL4, METTL6, MFGE8, MFHAS1, MFSD1, MFSD12, MFSD2A, MFSD6, MFSD8, MGARP, MGAT1, MGAT5B, MGLL, MIB2, MIGA2, MINK1, MIPOL1, MISO1, MITD1, MKI67, MLLT10, MLLT6, MLYCD, MMAB, MMACHC, MMD, MME, MMGT1, MMP14, MMP16, MMP17, MMUT, MND1, MNMIP1, MOAP1, MOB3A, MOB3C, MOCS1, MOCS3, MOK, MORC2, MOV10, MPHOSPH10, MPHOSPH9, MPND, MPP4, MRE11, MRFAP1L1, MRI1, MRM1, MRM2, MRNIP, MROH1, MRPL1, MRPS27, MRPS31, MRPS6, MRPS9, MRRF, MRS2, MRTO4, MSANTD4, MSH2, MT1A, MTA1, MTCL1, MTCL2, MTFMT, MTG2, MTHFR, MTHFSD, MTM1, MTMR1, MTMR10, MTMR9, MTOR, MTPAP, MTREX, MTRF1L, MTX3, MUC1, MUTYH, MVB12A, MVK, MXD3, MXI1, MYBBP1A, MYD88, MYEF2, MYEOV, MYH10, MYL5, MYO1B, MYPOP, NAA16, NAB2, NADK, NAGPA, NAIF1, NAIP, NALCN, NANP, NAPEPLD, NAV2, NAV3, NAXD, NBEAL2, NBPF1, NBPF11, NBPF15, NBPF19, NBPF20, NBPF26, NCAM1, NCBP3, NCOA3, NCR3LG1, NDC80, NDFIP2, NDOR1, NDRG1, NDST2, NDUFAF5, NDUFAF6, NECTIN1, NEDD4, NEDD9, NEGR1, NEIL3, NEK2, NEK7, NEK9, NELFA, NEU1, NEU3, NEURL1B, NEURL2, NEURL4, NF2, NFE2L3, NFIL3, NFKB1, NFKBID, NFKBIE, NFS1, NFXL1, NGEF, NHEJ1, NHERF1, NICN1, NIPSNAP1, NIT1, NKIRAS1, NKRF, NLGN2, NLRC5, NMD3, NME3, NMNAT1, NNMT, NOP53, NOP9, NOPCHAP1, NOSIP, NPC1, NPEPL1, NPIPA1, NPRL2, NPTX2, NR1H3, NR6A1, NRBF2, NRIP1, NRSN2, NSDHL, NSUN4, NT5DC3, NT5E, NTAQ1, NTNG2, NUDT12, NUDT2, NUDT8, NUF2, NUP210, NUP43, NUP58, NUP85, NUP88, NUPR1, NXN, NXT1, OBI1, OCEL1, OCIAD2, OCLN, ODR4, OFD1, OGG1, OPHN1, ORC1, ORC2, ORMDL3, OSBPL10, OSBPL6, OSGEP, OSGEPL1, OTUD3, OTUD5, OXNAD1, OXTR, P2RX4, P2RX5, P4HA3, PABIR1, PACC1, PACS1, PACSIN2, PAK1, PALS1, PAN2, PANK1, PANK3, PAQR7, PAQR8, PARD3B, PARD6A, PARD6B, PARP10, PARP11, PARP3, PARP4, PARPBP, PASK, PATZ1, PAX6, PBX4, PBXIP1, PCCB, PCED1A, PCGF1, PCK2, PCYT2, PDE1C, PDHX, PDIA5, PDK1, PDP1, PDPK1, PDZD2, PELO, PET117, PEX11A, PEX14, PEX2, PFAS, PFKFB2, PFKFB3, PGAP1, PGAP2, PGBD1, PGGHG, PGGT1B, PGM2L1, PHETA1, PHF1, PHF11, PHF12, PHF21A, PHF8, PHIP, PHKB, PHKG1, PHTF1, PHYH, PHYHD1, PI4K2A, PI4KA, PIAS3, PIBF1, PICALM, PIEZO1, PIF1, PIGC, PIGF, PIGG, PIGH, PIGL, PIGM, PIGN, PIGO, PIK3C3, PIK3CD, PILRB, PIM1, PIP5K1A, PIP5KL1, PIR, PISD, PITPNB, PITPNC1, PITPNM1, PJA1, PKMYT1, PKNOX1, PLA2G15, PLAC8, PLAG1, PLAGL1, PLAGL2, PLAT, PLAU, PLCB3, PLCE1, PLCXD1, PLD1, PLD6, PLEC, PLEKHA1, PLEKHA4, PLEKHA6, PLEKHF1, PLEKHF2, PLEKHH2, PLEKHM3, PLEKHO1, PLEKHO2, PLK1, PLK3, PLK4, PLPP3, PLPP5, PLSCR3, PLSCR4, PLTP, PLXNA1, PML, PNMA1, PNO1, PNPLA2, PNPLA3, PNRC1, POC1A, POC1B, POFUT1, POFUT2, POFUT3, POLD1, POLD4, POLE2, POLK, POLM, POLN, POLR1B, POLR1G, POLR2J2, POLR3E, POLR3F, POMGNT2, POMZP3, PORCN, PPARA, PPARG, PPAT, PPIL1, PPOX, PPP1R12C, PPP1R15B, PPP1R1C, PPP1R26, PPP1R3B, PPP1R3C, PPP1R3E, PPP1R3F, PPP2R1B, PPP2R3B, PPP2R5A, PPP3CB, PPP4R1, PPP6R2, PPT2, PPTC7, PRAG1, PRDM10, PRDM8, PRELID3A, PRELID3B, PRH1, PRICKLE2, PRKAA1, PRKAB1, PRKAB2, PRKACB, PRKAR1B, PRKCE, PRMT9, PROB1, PROSER1, PRPF18, PRPF6, PRR12, PRR14, PRR22, PRRT1, PRRT3, PRSS53, PRTFDC1, PRUNE1, PSEN1, PSEN2, PTAR1, PTBP2, PTER, PTGER2, PTPDC1, PTPN22, PTPN4, PTPN9, PTPRA, PTPRB, PTPRF, PTPRK, PTPRM, PTPRN, PTRH1, PTX3, PUM2, PUM3, PURB, PUS10, PUS3, PUSL1, PXDN, PXK, PYCR3, PYGL, PYM1, QRICH1, QTMAN, QTRT1, R3HCC1, R3HDM4, RAB11FIP3, RAB27B, RAB2B, RAB30, RAB31, RAB3B, RAB4A, RAB5B, RAB8B, RABGGTA, RABL3, RAD18, RAD54L2, RADX, RALGAPA1, RALGAPB, RANBP10, RANBP17, RANBP2, RANBP6, RAP1GDS1, RAP2B, RARA, RASAL2, RASIP1, RASSF1, RASSF3, RASSF8, RBBP9, RBCK1, RBKS, RBL1, RBM15, RBM23, RBM28, RBM7, RBMS3, RBMXL1, RC3H1, RCAN1, RCE1, RCHY1, RCL1, RDH10, RDH13, RDH5, RECK, RECQL5, REEP4, REL, RELB, RELL2, RESF1, REST, REXO1, REXO4, RFFL, RFLNA, RFTN1, RFWD3, RFX2, RFX5, RFX7, RFXAP, RGL1, RGL2, RGS12, RGS14, RGS4, RHBDD1, RHBDF1, RHBDF2, RHOF, RHPN1, RIC8B, RIGI, RILPL1, RIN2, RIN3, RING1, RIPK2, RMC1, RNF103, RNF113A, RNF123, RNF141, RNF157, RNF166, RNF169, RNF182, RNF185, RNF2, RNF220, RNF24, RNF25, RNF38, RNF6, RNFT1, RNLS, RNPEPL1, ROBO3, ROGDI, ROM1, ROR1, RPF1, RPGR, RPIA, RPP25L, RPRD1A, RPUSD4, RRAGA, RREB1, RSBN1, RTTN, RUFY1, RUMY3, RUNX1, RUNX2, RXRB, S1PR2, S1PR3, SAC3D1, SACK1D, SACK1H, SAP130, SAP30L, SAPCD1, SARS2, SASS6, SAT1, SAYSD1, SBF2, SBNO2, SCAF4, SCAMP2, SCAMP4, SCFD2, SCHIP1, SCLT1, SCML2, SCN5A, SCN8A, SCN9A, SCNM1, SCPEP1, SCRIB, SCRN3, SDC2, SDHAF4, SEC22A, SEC22C, SEC23B, SEC31B, SEC61A2, SEH1L, SEMA3F, SEMA4C, SEMA4F, SENP1, SENP6, SEPSECS, SEPTIN8, SERAC1, SERINC2, SERINC5, SERPINB1, SERPINE1, SERTAD1, SETD1A, SETD1B, SETD4, SETD5, SETDB1, SETDB2, SETX, SFI1, SFR1, SFT2D2, SFT2D3, SFXN2, SFXN3, SFXN4, SGK1, SGMS1, SGO2, SGPL1, SGSM3, SGTB, SH3BGR, SH3GLB2, SH3PXD2A, SH3RF2, SH3YL1, SHCBP1, SHISA4, SHOX2, SHROOM1, SIAE, SIGIRR, SIK3, SIPA1L3, SIRT3, SIRT5, SIX4, SKA1, SLC11A2, SLC12A5, SLC12A6, SLC12A7, SLC15A3, SLC16A4, SLC17A9, SLC19A2, SLC1A4, SLC23A2, SLC25A13, SLC25A14, SLC25A15, SLC25A20, SLC25A33, SLC25A38, SLC25A4, SLC25A40, SLC25A42, SLC25A51, SLC25A53, SLC27A4, SLC2A13, SLC30A7, SLC35A3, SLC35A4, SLC35B3, SLC35C1, SLC35D4, SLC35G1, SLC36A1, SLC36A4, SLC38A12, SLC39A10, SLC39A14, SLC39A4, SLC39A7, SLC3A2, SLC41A1, SLC41A2, SLC44A3, SLC45A3, SLC4A1AP, SLC4A3, SLC5A3, SLC66A2, SLC66A3, SLC67A1, SLC6A6, SLC7A11, SLC7A5, SLC9A1, SLC9A6, SLF2, SLIT2, SLK, SMAD3, SMAD7, SMAGP, SMARCAL1, SMARCD2, SMCO4, SMG9, SMIM10, SMIM12, SMIM14, SMIM8, SMN1, SMURF1, SNAPC4, SNUPN, SNX27, SNX29, SNX33, SOAT1, SOCS2, SOCS3, SOCS5, SOD2, SORBS3, SOX13, SP2, SP4, SPACA6, SPACA9, SPAG1, SPAG16, SPAG4, SPAG5, SPART, SPAST, SPATA13, SPATA6, SPC24, SPEG, SPHK2, SPIN2B, SPIN4, SPIRE2, SPOCK1, SPPL2B, SPRED2, SPRYD3, SPSB1, SPTLC3, SREBF2, SRR, SRXN1, SSBP3, SSH2, SSPN, SSX2IP, ST3GAL3, ST3GAL4, STAMBPL1, STARD4, STARD7, STARD8, STAT2, STAT5B, STAU2, STC1, STEAP1, STEAP2, STIMATE, STK10, STK17B, STK26, STK38L, STK40, STOML1, STON1, STS, STX1B, STX2, STXBP4, SUDS3, SUFU, SUMF1, SUMF2, SUPT20H, SUPT7L, SURF1, SURF6, SUV39H1, SUV39H2, SV2A, SYCE2, SYNE3, SYNGAP1, SYNGR3, SYNJ1, SYNM, SYNRG, SYT1, SYTL2, TAB3, TADA1, TAF1, TAF1A, TAF5L, TAMM41, TANGO6, TARBP1, TATDN3, TBC1D10A, TBC1D14, TBC1D16, TBC1D17, TBC1D31, TBC1D32, TBCCD1, TBCK, TBP, TCEA2, TCEA3, TCEAL7, TCHP, TCTA, TDG, TDRD7, TDRP, TEAD2, TECPR2, TEDC1, TEF, TENT2, TENT5A, TENT5B, TEPSIN, TET3, TEX2, TFCP2, TFEB, TFR2, TGFBR1, TGFBR2, TGFBR3, TGFBR3L, TGIF2, THAP4, THAP5, THAP7, THBD, THBS1, THBS2, THBS3, THEM6, THNSL1, THOC5, THSD4, THUMPD1, THYN1, TIA1, TIAM2, TIFA, TIGD2, TIGD6, TIMELESS, TIMM29, TINF2, TIPE1, TJP1, TKFC, TLCD3A, TLCD4, TLK2, TM9SF1, TMCO4, TMCO6, TMED1, TMEFF1, TMEFF2, TMEM121, TMEM131, TMEM131L, TMEM150A, TMEM168, TMEM171, TMEM175, TMEM177, TMEM201, TMEM217, TMEM222, TMEM231, TMEM243, TMEM254, TMEM265, TMEM41B, TMEM47, TMEM64, TMEM65, TMEM67, TMEM79, TMEM94, TMEM97, TMLHE, TMT1A, TMUB2, TMX2, TMX3, TNFAIP8, TNFRSF10A, TNFRSF10D, TNFRSF1B, TNFRSF21, TNFSF9, TNK2, TNNT1, TNRC18, TOE1, TOGARAM1, TOM1, TOM1L2, TOP1MT, TOP3B, TOR1B, TOX4, TP53I3, TP53INP2, TPCN1, TPD52, TPD52L1, TPRG1L, TRABD, TRAF6, TRAP1, TRAPPC14, TRAPPC2, TRAPPC2B, TRAPPC8, TRIM11, TRIM13, TRIM16, TRIM22, TRIM3, TRIM34, TRIM39, TRIM58, TRIM59, TRIM6, TRIM61, TRIM68, TRIO, TRIP13, TRIQK, TRMT13, TRMT2B, TRMT44, TRMT6, TRMT61A, TRPC1, TRPT1, TSC22D1, TSEN15, TSEN2, TSGA10, TSHZ1, TSLIG3B, TSNAX, TSPAN31, TSPAN9, TSPYL2, TSPYL4, TSTD3P, TTC1, TTC13, TTC14, TTC21B, TTC27, TTC33, TTC38, TTC4, TTC7A, TTC7B, TTC8, TTC9C, TTI2, TTK, TTLL7, TTPAL, TUBE1, TUBG2, TUBGCP3, TUT7, TXNDC11, TXNL4B, TXNRD3, TYMP, TYRO3, TZMP1, UAP1, UBA5, UBA7, UBALD1, UBE2C, UBE2E1, UBE2L6, UBE2S, UBE3A, UBE3D, UBIAD1, UBQLN4, UBR2, UBR3, UBR4, UBXN11, UFL1, UGGT2, UGT8, UHRF2, ULBP3, ULK1, UQCC2, UQCC4, URB1, URB2, URGCP, USF1, USO1, USP13, USP16, USP19, USP30, USP31, USP36, USP37, USP39, USP42, USP54, USP6NL, USPL1, UST, UTP14A, UTP3, UTRN, VAC14, VAMP2, VAMP5, VARS1, VASN, VAV2, VCPKMT, VDR, VEGFA, VEGFC, VGF, VIRMA, VMA12, VPS13B, VPS13D, VPS18, VPS35L, VPS37A, VPS39, VPS45, VPS54, VPS72, VPS8, VSIG10L, VWDE, WARS2, WASF1, WASHC2A, WASHC2C, WDCP, WDFY3, WDHD1, WDPCP, WDR13, WDR19, WDR24, WDR53, WDR59, WDR70, WDR81, WDR90, WDSUB1, WEE1, WFS1, WHRN, WNK1, WNK4, WNT5B, WNT7B, WRAP53, WTIP, XBP1, XKR8, XRN1, XRRA1, YJEFN3, YLPM1, YOD1, YPEL3, YTHDC2, YTHDF1, YY2, ZBED1, ZBED3, ZBED4, ZBED8L, ZBTB1, ZBTB25, ZBTB40, ZBTB45, ZC3H12A, ZC3H6, ZCCHC4, ZCCHC7, ZCCHC8, ZCWPW1, ZDHHC16, ZDHHC20, ZDHHC24, ZFAND1, ZFP28, ZFP37, ZFP41, ZFP82, ZFPL1, ZFPM1, ZFYVE1, ZFYVE19, ZFYVE26, ZFYVE27, ZGPAT, ZGRF1, ZIK1, ZKSCAN5, ZKSCAN8, ZMYM3, ZMYM6, ZNF10, ZNF100, ZNF107, ZNF117, ZNF124, ZNF134, ZNF138, ZNF141, ZNF16, ZNF160, ZNF17, ZNF180, ZNF181, ZNF197, ZNF20, ZNF202, ZNF211, ZNF229, ZNF234, ZNF236, ZNF250, ZNF254, ZNF263, ZNF264, ZNF280D, ZNF282, ZNF287, ZNF3, ZNF304, ZNF331, ZNF33A, ZNF33B, ZNF341, ZNF345, ZNF346, ZNF354A, ZNF354B, ZNF367, ZNF415, ZNF416, ZNF417, ZNF429, ZNF433, ZNF44, ZNF440, ZNF446, ZNF449, ZNF462, ZNF470, ZNF471, ZNF493, ZNF503, ZNF506, ZNF507, ZNF510, ZNF512B, ZNF518A, ZNF518B, ZNF524, ZNF543, ZNF547, ZNF552, ZNF558, ZNF565, ZNF566, ZNF567, ZNF57, ZNF574, ZNF583, ZNF585A, ZNF592, ZNF594, ZNF598, ZNF599, ZNF607, ZNF609, ZNF611, ZNF616, ZNF621, ZNF622, ZNF623, ZNF625, ZNF627, ZNF628, ZNF644, ZNF646, ZNF649, ZNF653, ZNF654, ZNF66, ZNF665, ZNF670, ZNF680, ZNF682, ZNF688, ZNF689, ZNF691, ZNF692, ZNF696, ZNF699, ZNF700, ZNF714, ZNF717, ZNF736, ZNF738, ZNF740, ZNF749, ZNF772, ZNF776, ZNF777, ZNF778, ZNF780A, ZNF789, ZNF790, ZNF791, ZNF799, ZNF8, ZNF813, ZNF814, ZNF816, ZNF827, ZNF83, ZNF830, ZNF837, ZNF84, ZNF841, ZNF844, ZNF846, ZNF91, ZNF93, ZNG1A, ZNG1B, ZNG1F, ZNRF1, ZNRF2, ZRANB2, ZSCAN22, ZSCAN29, ZSWIM4, ZSWIM9, ZW10, ZXDC
